Paper: PMC11823173
Gene lists read by software from the paper's tables and supplementary files (Rummagene). Names were converted to human gene symbols, whatever the organism studied; row order is not kept.

Column: 12885_2025_13641_MOESM2_ESM.pdf-0-Unnamed_2
Genes (7): ACTA2, ADAM12, CDH11, COL1A2, COL3A1, COL5A1, COL5A2

Column: 12885_2025_13641_MOESM2_ESM.pdf-0-Unnamed_3
Genes (7): INHBA, ITGB5, LOX, LOXL2, LRP1, LRRC15, LUM

Column: 12885_2025_13641_MOESM2_ESM.pdf-1-Unnamed_3
Genes (10): COMP, CTHRC1, DPYSL3, FAP, FBLN2, FBN1, FN1, FSTL1, GAS1, GREM1

Column: 12885_2025_13641_MOESM2_ESM.pdf-1-Unnamed_4
Genes (10): NID2, NTM, PDGFRB, PMP22, POSTN, PRRX1, SPARC, SPOCK1, THBS2, TIMP3

Column: 12885_2025_13641_MOESM2_ESM.pdf-2-COL1A1
Genes (5): DCN, ECM2, FBLN1, FERMT2, HTRA1

Column: 12885_2025_13641_MOESM2_ESM.pdf-2-LOXL1
Genes (5): SFRP4, SGCD, SLIT2, SLIT3, THBS1

Column: 12885_2025_13641_MOESM2_ESM.pdf-2-COL5A2
Genes (5): COL12A1, COMP, CTHRC1, DPYSL3, FAP

Column: 12885_2025_13641_MOESM2_ESM.pdf-2-LUM
Genes (5): MXRA5, NID2, NTM, PDGFRB, PMP22

Column: 12885_2025_13641_MOESM2_ESM.pdf-2-Unnamed_604
Genes (5): GPX7, ITGA5, SNAI2, TPM4, WNT5A

Column: 12885_2025_13641_MOESM9_ESM.xlsx-Table_S2A-Table_S2A_ColX_modules_characterized_in_this_study
Genes (408): ABL1, ACTA2, ACVR1, ACVR2A, ADAM12, ADAM23, ADAMTS12, ADAMTS16, ADAMTS2, ADAMTS5, ADAMTS6, ADAMTSL1, ADAMTSL2, AEBP1, AFAP1, AKAP12, AKAP13, ALDH1L2, ALPK2, ANGPT2, ANGPTL2, ANKRD6, ANTXR1, ANTXR2, ARHGAP1, ARHGAP20, ARHGAP24, ARHGAP28, ARID5B, ARMH4, ARSB, ASPN, ATP10A, ATP10D, ATXN1, AXL, BACE1, BEAN1, BEND6, BICC1, BMP8A, BNC2, BTBD19, C1QTNF3, C1QTNF7, CALD1, CALHM5, CAP1, CCDC80, CCIN, CCN2, CCN4, CD55, CDH11, CDH13, CDK15, CEMIP, CEMIP2, CFH, CHSY3, CILP, CILP2, CLIP3, CLMP, CMKLR2, CMTM3, CNIH3, CNTN1, CNTNAP1, COL10A1, COL11A1, COL12A1, COL1A1, COL1A2, COL3A1, COL4A1, COL5A1, COL5A2, COL6A3, COL8A1, COL8A2, COMP, CORIN, CRISPLD2, CSDC2, CTHRC1, CTSK, CTSO, CXCL12, CYP2U1, CYS1, CYTH3, DAB2, DACT1, DACT3, DCHS1, DCN, DDR2, DENND2B, DKK3, DNAJB5, DNAJC18, DOCK4, DPYSL3, DSE, ECM2, EDNRA, EIF5A2, ELK3, EML1, ENTPD1, ENTREP2, EPYC, ETV1, EVC, EVC2, F13A1, F2R, FAP, FAT4, FBLN1, FBLN2, FBN1, FERMT2, FEZ1, FEZ2, FGF1, FGF18, FGF7, FIBIN, FILIP1L, FKBP14, FKBP7, FKBP9, FLRT2, FN1, FNDC1, FOSL2, FOXN3, FRMD6, FSTL1, FZD1, GABRB2, GALNT1, GALNT10, GALNT15, GARRE1, GAS1, GAS7, GFPT2, GIT2, GJA5, GLI2, GLIS2, GLIS3, GLT8D2, GOLIM4, GPC6, GPR21, GPR68, GPX8, GREM1, GRP, GUCY1B1, GXYLT2, H6PD, HEG1, HEPH, HMCN1, HOXC8, HPGDS, HRH1, HSD17B6, HSPG2, HTRA1, HTRA3, IHO1, IKBIP, INHBA, IRAG1, ISM1, ITGA1, ITGA11, ITGA8, ITGAV, ITGB1, ITGB5, ITGBL1, ITSN1, JAM3, JAZF1, JCAD, KANK2, KCTD10, KCTD16, KIAA1217, KIF26B, KIRREL1, KLF12, KLF7, KLHL4, KLK4, LAMA4, LAMB1, LAMC1, LAMP5, LATS2, LAYN, LOX, LOXL1, LOXL2, LPAR1, LRCH1, LRCH2, LRP1, LRRC15, LRRC17, LRRC32, LTBP2, LUM, LZTS1, MAGEL2, MAP1A, MAP1B, MAP4, MARVELD1, MATN3, METTL24, MFAP5, MICAL2, MITF, MMP11, MMP2, MN1, MSRB3, MXRA5, MXRA7, NAP1L3, NETO1, NEXN, NID1, NID2, NINJ2, NKX3-2, NOX4, NREP, NRP1, NRP2, NT5E, NTM, NTNG2, NUAK1, OLFML1, OLFML2A, OMD, P4HA3, PALLD, PAPPA, PARVA, PCDH17, PCDH18, PCDH7, PCDHB12, PCDHGA12, PCDHGA3, PCDHGA6, PCDHGB7, PCSK5, PDGFC, PDGFRA, PDGFRB, PDGFRL, PDPN, PEAK1, PKD2, PLA2R1, PLAU, PLBD2, PLN, PLPP4, PLPPR5, PLSCR4, PLXDC2, PLXNC1, PMEPA1, PMP22, PODN, POGLUT2, POGLUT3, POSTN, PPFIBP1, PRDM5, PRICKLE2, PRKD1, PRKG1, PRND, PRPH2, PRR5L, PRRX1, PTGFRN, PTPN21, PTPRD, PTPRG, PURG, PXDN, RALB, RASGRF2, RBMS2, RBMS3, RECK, REP15, RFLNB, RFTN2, RGS17, RGS4, RIN2, RNF144A, ROR2, RTL3, RUNX1, RUNX1T1, RUNX2, SALL1, SALL4, SEC23A, SEMA3D, SEPTIN11, SEPTIN8, SERPINF1, SERPING1, SFRP2, SFRP4, SFXN3, SGCD, SGIP1, SGMS2, SH3D19, SH3PXD2A, SH3PXD2B, SH3RF3, SLC24A2, SLC36A1, SLC38A5, SLC6A1, SLC6A6, SLIT2, SLIT3, SMIM3, SNED1, SNX29, SORCS2, SPARC, SPOCK1, SPON1, SPRED1, SRPX2, SSC5D, SSPN, ST6GAL2, STON1-GTF2A1L, STX2, SUGCT, SULF1, SULF2, SUSD6, SYNDIG1, SYT11, TBX15, TBX18, TBX5, TCF4, TENM4, TGFB3, THBS1, THBS2, TIMP2, TIMP3, TLL1, TLL2, TLN2, TM6SF2, TMEM169, TMEM200A, TNFAIP6, TNFSF4, TNN, TNS3, TPM1, TRAM2, TRPC1, TSHZ3, TSPAN18, TWSG1, UACA, UNC5B, VCAN, VGLL3, VSTM4, WNT2, WWC3, XG, ZBED1, ZEB1, ZEB2, ZFHX4, ZFPM2, ZMAT3, ZNF423

Column: 12885_2025_13641_MOESM9_ESM.xlsx-Table_S2A-Unnamed_1
Genes (386): ACAN, ACKR3, ACTA2, ADAM12, ADAM19, ADAMTS16, ADAMTS2, ADAMTS6, ADH5, AFAP1, ALOX15B, ALPK2, AMOTL2, AMZ1, ANGPTL2, ANO4, ANTXR1, ANXA5, APBB2, ARHGAP28, ARHGEF10, ARHGEF17, ARL2BP, ARL4C, ARLN, ARMC9, ARMH4, ASAP3, ASPN, ATP10A, B3GALNT1, B3GLCT, BEND6, BMP8A, BMP8B, BNC2, BNIP3L, BST1, C1QTNF3, C1orf198, C5AR2, CALHM2, CALHM5, CALU, CAVIN4, CCIN, CCL11, CCL13, CCN1, CCN4, CCN5, CDH11, CDH13, CDK14, CHRNA1, CHST11, CHST3, CHSY3, CILP2, CLDND1, CLEC5A, CLMP, CLTCL1, CMKLR2, COL10A1, COL11A1, COL12A1, COL13A1, COL1A2, COL24A1, COL3A1, COL4A2, COL5A1, COL5A2, COL6A3, COL8A1, COL8A2, COLEC12, COMP, COPS8, CORIN, CPN2, CPPED1, CRTAP, CSMD2, CTHRC1, CTIF, CTSB, CTSK, CXCL8, CYP26A1, CYTH3, CYTL1, DACT1, DCBLD1, DDX19A, DEGS1, DGKI, DIO2, DKK3, DNAJB6, DPYSL3, DRAM1, DRAXIN, DRC11, DSE, DVL3, EDNRA, EIF5A2, ELK1, ENOX1, EPDR1, EPYC, ERMN, EVC, EXT2, EXTL2, EYA4, FAP, FAT3, FBLN2, FBN1, FBN2, FBXO32, FIBIN, FKBP7, FMO1, FN1, FNDC1, FOSL2, FRMD6, FSTL1, FZD1, FZD7, GABRB2, GALNS, GALNT15, GALNT2, GAS1, GFOD1, GJA1, GJB2, GLB1L, GLI2, GLI3, GLIS2, GLT8D2, GNB1, GPC6, GPR161, GPR21, GPX7, GPX8, GREM1, GSDME, GXYLT2, H6PD, HHIP, HOPX, HSD17B6, HSF2BP, HSPG2, IGDCC4, IGFL3, IKBIP, INHBA, INSYN2B, ISLR2, ISM1, ITGA11, ITGA5, ITGB5, ITPRIP, KANK4, KCND2, KCNJ12, KCNS3, KCTD10, KERA, KIAA1217, KIF26B, KLF17, KLHL4, LAMA4, LAMB2, LAMP5, LAPTM4A, LAYN, LBH, LEF1, LMCD1, LOX, LOXL2, LOXL3, LRP1, LRRC15, LRRC17, LUM, LURAP1, LUZP2, MAF, MANBA, MAP4, MARCKS, MARVELD1, MATN3, MC2R, MEX3B, MFAP3L, MFAP5, MICAL2, MKX, MMD, MMP2, MN1, MORF4L1, MPRIP, MSANTD3, MSN, MXRA5, MYADM, MYH9, MYL4, NAGA, NETO1, NID1, NID2, NINJ2, NOTCH3, NOX4, NPR2, NPR3, NRBF2, NREP, NRIP3, NRP2, NTAN1, NTM, NTMT2, NUAK1, NUDT10, NUDT11, OLFML2B, OR51E1, OSM, P4HA3, PABPC4L, PALLD, PANX1, PARVA, PCDH12, PCDHGA9, PDGFRB, PDGFRL, PDPN, PEA15, PELO, PHF13, PHTF2, PI4K2A, PMP22, POGLUT2, POSTN, PPEF1, PPIC, PRDM1, PRDM6, PRND, PRPH2, PRR16, PRRX1, PRSS23, PTGFRN, PTPDC1, PTPRD, PURG, PXDN, PXDNL, QTMAN, RAB31, RAB32, RAB5C, RAI14, RANBP3L, RASGRF2, RBMS2, RCN2, RGS16, RHOBTB1, RNF144A, ROR2, RPS6KA2, RSU1, RTN4, RUNX1, RUNX2, SAR1A, SCUBE2, SCUBE3, SEMA3D, SERPINE1, SFRP2, SH3PXD2B, SHISA2, SKI, SLC12A8, SLC24A2, SLC2A14, SLC2A3, SLC37A2, SLC43A3, SLC6A1, SLITRK3, SLITRK4, SMIM3, SNAI2, SNX9, SORCS2, SPARC, SPECC1, SPOCK1, SPSB1, SPTAN1, SRGAP2, SRPX2, SSC5D, ST6GAL2, STAT2, SUGCT, SULF1, SULF2, TANC2, TCEAL9, TENM4, TFE3, TGFBR1, THBS2, TIMP2, TIMP3, TLN2, TMEFF1, TMEM200B, TMEM200C, TMEM215, TMEM26, TMEM43, TMEM45A, TMEM47, TNFAIP6, TNFSF4, TPM4, TREM1, TRIL, TRIM59, TRIM6, TRPC3, TSHZ3, TSLIG3A, TSPAN9, UBE2E2, UBE2Q2, UNC5B, UXS1, VDR, VGLL4, VSTM4, WDR1, WDR41, WNT2, WNT5A, WWC3, XIRP1, XKR5, XYLT1, YPEL4, ZBED1, ZCCHC14, ZFHX4, ZFP36L1, ZFPM2, ZNF469, ZNF521, ZNF532, ZNF697, ZNF70, ZNF880

Column: 12885_2025_13641_MOESM9_ESM.xlsx-Table_S2A-Unnamed_2
Genes (557): ABCA12, ABCG4, ACAN, ACKR3, ACTA2, ACTB, ACTBL2, ADAM12, ADAM19, ADAMTS12, ADAMTS2, ADAMTS5, ADAMTS6, ADAMTS7, ADH5, AEBP1, ALPK2, AMZ1, ANGPTL2, ANO4, ANOS1, ANTXR1, ANXA5, AP3S1, APBA2, APBB2, AQP9, ARF4, ARHGAP1, ARHGAP28, ARHGEF10, ARHGEF17, ARL2BP, ARL4C, ARL8B, ARMC9, ARMH4, ARPC2, ARSI, ASPN, ATP10A, ATP6V0D2, ATXN1, B3GALNT1, B3GLCT, B3GNT9, B4GALNT1, BASP1, BEND6, BGN, BMP1, BMP8A, BMP8B, BNC2, BNIP3L, BPGM, C11orf87, C1QTNF3, C1QTNF6, C1orf198, C5orf46, CALB2, CALD1, CALHM5, CALU, CAPZA1, CAPZB, CASP14, CAVIN1, CAVIN4, CCDC15, CCDC90B, CCL13, CCN1, CCN2, CCN4, CD109, CD248, CD276, CD300E, CDC42, CDH11, CDH13, CDK14, CDK15, CDK6, CDKN2B, CDYL, CEP170, CERCAM, CHMP1B, CHST11, CHST14, CHST15, CHSY1, CHSY3, CLEC11A, CLEC5A, CLIC4, CLMP, CLTCL1, CMKLR2, CMTM3, CNN2, CNPY4, CNTLN, COL10A1, COL11A1, COL12A1, COL1A1, COL1A2, COL24A1, COL3A1, COL4A1, COL4A2, COL4A5, COL5A1, COL5A2, COL5A3, COL6A1, COL6A2, COL6A3, COL8A1, COL8A2, COLEC12, COLGALT1, COMMD2, COMP, COPS8, CORIN, CORO1C, CPN2, CPOX, CPPED1, CPZ, CRYGN, CSGALNACT2, CTHRC1, CTNNB1, CTSB, CTSK, CWH43, CYP26A1, CYTH3, DACT1, DARS1, DBN1, DCBLD1, DCHS1, DDR2, DESI2, DFFA, DGKI, DIO2, DKK3, DPYSL3, DRAM1, DSE, DVL3, EDIL3, EDNRA, EFEMP2, EFS, EGFL6, EHD2, EIF5A2, EMILIN1, ENAH, ENDOD1, ENOX1, ENTHD1, ENTPD7, EPDR1, EPSTI1, EPYC, ERMN, EVC, EXTL2, FAP, FAT3, FBLN2, FBN1, FBN2, FBXO32, FEZ2, FGF2, FHL3, FIBIN, FKBP10, FKBP14, FKBP7, FN1, FNDC1, FOSL2, FRMD6, FSTL1, FXR1, FZD1, FZD7, GABRB2, GALNS, GALNT15, GAS1, GBE1, GDNF, GFOD1, GJA1, GJB2, GLG1, GLI2, GLI3, GLIS1, GLIS2, GLT8D2, GNAI3, GNB1, GPC6, GPR161, GPR176, GPR21, GPR68, GPX8, GRAMD2B, GREM1, GSDME, GTF2A1L, GUCA1A, GXYLT2, HHIP, HHIPL1, HMCN1, HOPX, HSD17B6, HSF2BP, HTRA1, HTRA3, IGFL2, IGFL3, IKBIP, INHBA, INSYN2B, IRS1, ISLR, ISM1, ITGA11, ITGA5, ITGB5, ITGBL1, ITPRIP, ITPRIPL2, JOSD1, KANK4, KCND2, KCNS3, KCTD10, KCTD15, KERA, KIAA1217, KIF26B, KIF7, KIRREL1, KLF17, KLF6, KLK4, LACTB, LAMA4, LAMB2, LAMC1, LAPTM4A, LATS2, LAYN, LBH, LEF1, LGALS1, LMCD1, LOX, LOXL1, LOXL2, LOXL3, LPAR4, LPCAT2, LRP1, LRRC15, LRRC17, LSM11, LTBP1, LUM, LUZP2, MAF, MANBA, MAP1LC3B, MAP4, MARCKS, MARVELD1, MBNL2, MC2R, MEGF6, METTL24, MEX3B, MFAP2, MFAP3L, MFGE8, MFRP, MICAL2, MITF, MMP11, MMP13, MMP14, MMP2, MMP3, MN1, MORF4L1, MPZL1, MRC2, MSANTD3, MSN, MTMR2, MXRA5, MXRA8, MYH9, NAB2, NAGA, NBL1, NETO1, NID1, NID2, NINJ2, NKX3-2, NOTCH3, NOX4, NPR3, NRBF2, NRBP1, NREP, NRIP3, NRP2, NTAN1, NTF3, NTM, NTMT2, NTNG2, NUAK1, OGFOD1, OLFML1, OSBPL10, OSBPL5, P4HA3, PABPC4L, PALLD, PAPPA, PARD6G, PARVA, PCDH7, PCDHB10, PCDHB8, PCDHGA9, PCOLCE, PCSK5, PDGFC, PDGFRB, PDGFRL, PDPN, PEAK1, PELO, PGAM4, PHF13, PHTF2, PIEZO2, PLA2G15, PLA2R1, PLOD2, PLPP4, PLS3, PLXDC2, PODNL1, POGLUT2, POGLUT3, POSTN, PPEF1, PPIC, PPP1R3B, PRDM1, PRDM6, PRKG1, PRKRA, PRORP, PRR16, PRRX1, PRSS23, PTGFRN, PTK7, PTPRD, PXDN, PXDNL, PYGO1, RAB23, RAB31, RAB3IL1, RAB5C, RAB7A, RAI14, RANBP3L, RANBP9, RASGRF2, RBFOX2, RBMS1, RCN3, RECQL, RFLNB, RGS16, RHOA, RND3, RNF144A, RNF24, ROR2, RSAD2, RTL3, RTN4, RUNX1, RUNX2, SALL4, SAMD14, SCARF2, SCT, SCUBE2, SCUBE3, SEC23A, SELENOF, SEMA3C, SEMA3D, SEPTIN11, SEPTIN7, SEPTIN8, SFRP2, SGCD, SH3GLB1, SH3PXD2A, SH3PXD2B, SIGLEC12, SIK1, SLC11A1, SLC12A4, SLC16A1, SLC24A2, SLC2A14, SLC2A3, SLC2A5, SLC39A13, SLC6A1, SLC6A6, SLITRK3, SMARCAL1, SMIM3, SNAI2, SNAP23, SNAPC1, SNTB2, SNX7, SOCS5, SOX11, SOX4, SPARC, SPECC1, SPHK1, SPOCK1, SPON2, SPSB1, SPTAN1, SRGAP2, SRPX2, SSC5D, SSH1, SSPN, ST6GAL2, ST8SIA2, STON1, STON1-GTF2A1L, SUGCT, SULF1, SULF2, SUMO3, SYDE1, TCEAL9, TEAD1, TET1, TEX15, TGFB1I1, THBS1, THBS2, THBS3, THY1, TIAM2, TIMP2, TIMP3, TLN2, TMCC1, TMEFF1, TMEM158, TMEM200A, TMEM200B, TMEM215, TMEM237, TMEM26, TMEM43, TMEM47, TMEM87A, TMTC3, TNFAIP1, TNFAIP6, TNFSF4, TPM4, TREM1, TRIL, TRIM59, TRIM6, TRNT1, TRPC3, TRPS1, TSKU, TSPAN9, TWIST1, TWSG1, UACA, UBASH3B, UBE2E1, UBE2E2, UBTD2, UNC5B, UNC5C, UXS1, VAMP3, VCAN, VCL, VDR, VGLL3, VGLL4, WDR1, WDR41, WNT2, WNT5A, WWTR1, XKR5, XXYLT1, XYLT1, YEATS2, ZBED1, ZBTB8A, ZCCHC14, ZFHX4, ZFP36L1, ZFPM2, ZNF469, ZNF487, ZNF521, ZNF532, ZNF697, ZYX

Column: 12885_2025_13641_MOESM9_ESM.xlsx-Table_S2A-Unnamed_3
Genes (213): ACTA2, ADAM22, ADAMTS12, ADAMTS2, ADAMTS5, AFAP1L1, AMOTL1, AMOTL2, ANO4, ANTXR1, APBB2, ARHGEF17, ARMH4, ATXN1, AXL, B3GLCT, BCAT1, BICD2, BMP8A, BMP8B, BNC2, CALHM5, CALU, CCL13, CCN4, CDH11, CDK15, CDR2, CGREF1, CHSY3, CILP2, CLIC4, CLMP, COL10A1, COL4A1, COL4A2, COL8A1, COMP, COPS8, CORIN, CPPED1, CSGALNACT2, CST2, CXCL14, CYTH3, DACT1, DEGS1, DIPK1C, DKK3, DPYSL3, DRAXIN, DSE, EDIL3, EDNRA, EHD3, EVC, EXT2, FBN1, FKBP7, FN1, FNDC1, FOSL2, FOXP1, FRMD6, FSTL1, GLI2, GNS, GPR161, GPR176, GPX8, GXYLT2, H6PD, HECW1, HGSNAT, HMCN1, HOPX, HSPG2, IGFBP3, IHO1, INHBA, ISLR2, ISM1, ITGB1, ITPRIPL2, KCNS3, KIAA1217, KIF26B, KIRREL1, L1TD1, LAMB1, LAMC1, LAMP5, LAPTM4A, LAYN, LBH, LEF1, LOX, LRP1, LRRC32, LTBP1, LUM, MAEL, MAP1A, MAP4, MATN3, MC5R, MEF2D, MFAP3L, MFAP5, MICAL2, MITF, MLLT11, MMD, MN1, MORF4L1, MOSPD1, MXRA5, MYADM, MYH9, NEDD4, NID1, NINJ2, NPR2, NRBF2, NREP, NTM, NUAK1, NUDT10, PALLD, PARVA, PCDHGA12, PCSK5, PDGFC, PDGFRB, PEA15, PELO, PHLDB1, PIEZO2, PLS3, PLXDC2, PPFIA2, PPFIBP1, PRDM1, PRDM6, PRKD1, PRR16, PTGFRN, PURG, QTMAN, RAB1A, RAB31, RAB5C, RASGRF2, RBFOX2, RBMS2, RHOA, RNF144A, RSU1, RUNX1, SAR1A, SCUBE2, SCUBE3, SEC23A, SEPTIN11, SEPTIN8, SERPINE1, SH3PXD2A, SH3PXD2B, SLC36A1, SLC6A1, SLC6A6, SLITRK3, SLITRK4, SMAD2, SNX9, SPOCK1, SPSB1, SRPX2, SSH1, ST6GAL2, STC1, STON1, SULF1, SYTL4, TANC2, TCTN3, THBS2, TIMP2, TIMP3, TLN2, TMEM127, TMEM200A, TNFSF4, TRIO, TRPC3, TWSG1, UACA, UBE2Q2, UBTD2, UNC5C, VCAN, VCL, VDR, VSTM4, WDR41, WWC3, ZBTB8A, ZCCHC14, ZFHX4, ZFP36L1, ZFPM2, ZNF532, ZNF697

Column: 12885_2025_13641_MOESM9_ESM.xlsx-Table_S5A-Table_S5A_GTRD_TFTs_enriched_in_BRCA_and_PAAD_ColX_modules
Genes (11): FOXH1, NFKBIA, NME2, PRDM4, PRDM5, PRMT5, SIX1, SUPT16H, TF, TFEB, ZNF585B

Column: 12885_2025_13641_MOESM9_ESM.xlsx-Table_S5B-Table_S5B_GTRD_TFTs_differentially_expressed_between_high_and_low_ColX_module_expression_samples
Genes (31): ASXL2, CARM1, CREBL2, GTF3C1, MAP2K1, MCM2, MCM5, MSX2, NME2, NR4A2, NUP214, PBRM1, RPA1, SOX15, SYNCRIP, TCOF1, TF, TFAM, TFDP2, WRN, XPO1, ZFP36L1, ZFP37, ZNF211, ZNF23, ZNF302, ZNF416, ZNF419, ZNF454, ZNF491, ZNF774

Column: 12885_2025_13641_MOESM9_ESM.xlsx-Table_S6-Table_S6_Differential_expression_of_bone_marrow_and_cartilage_cell_type-specific_genes
Genes (718): A2M, ABCC8, ABI3BP, ABTB3, ACADL, ACAN, ACTA2, ADAM12, ADAM33, ADAMTS1, ADAMTS12, ADAMTS14, ADAMTS5, ADAMTS9, ADAMTSL2, ADAMTSL3, ADCY2, ADCY4, ADD2, ADGRA2, ADGRD1, ADGRG2, ADGRG4, ADH1B, ADM, ADRA2A, AGR2, AGT, AK4, AKR1C2, ALDH1A2, ALDH1A3, ALDH1B1, ALDH1L1, ALDH3A1, ALPK2, ALPL, ALS2CL, ANGPTL5, ANGPTL7, ANOS1, AOC2, APOB, APOD, AQP1, ARVCF, ASPA, ASPN, ATP1A2, ATP8A2, ATP8B4, B3GNT7, B4GALNT3, BAALC, BANK1, BARX2, BATF, BCHE, BDKRB1, BEGAIN, BLK, BMP5, BMPER, BRINP1, C10orf105, C11orf21, C1QTNF8, C1orf54, C2orf72, C3, C3orf80, C4A, C4BPA, C5AR2, CA2, CABCOCO1, CACNB4, CACNG6, CACNG7, CACNG8, CADPS, CALD1, CAPN6, CAPS, CARNS1, CASP12, CASS4, CATSPERT, CCDC152, CCDC158, CCND2, CD14, CD24, CD248, CD300C, CD79B, CD8B2, CDC50B, CDH19, CDH23, CDH4, CDK15, CDON, CELSR3, CERS4, CES1, CFH, CHI3L1, CHI3L2, CHN1, CHRDL2, CHRM2, CHRM3, CILP, CILP2, CKB, CLDN1, CLEC14A, CLEC3A, CLEC3B, CLIC3, CLIC6, CMKLR1, CNMD, CNN1, CNTN3, CNTNAP3B, COBLL1, COL11A1, COL11A2, COL15A1, COL1A1, COL1A2, COL25A1, COL2A1, COL4A5, COL8A1, COL9A1, COL9A2, COL9A3, COLEC12, COLGALT2, COMP, COXFA4L2, CP, CPA1, CPAMD8, CPE, CPNE7, CPXM1, CPXM2, CRABP2, CREB5, CRHBP, CRLF1, CRTAC1, CRYAB, CSF2, CSF3, CSGALNACT1, CSPG4, CST6, CTHRC1, CX3CL1, CXCL1, CXCL2, CXCL3, CXCL5, CXCL6, CXCL8, CYGB, CYP19A1, CYP1B1, CYP26B1, CYP2S1, CYP3A5, CYP4F11, CYP7B1, DACT1, DCAF12L2, DCN, DDX3Y, DEPTOR, DIO2, DKK2, DLX3, DLX4, DMTN, DNAJB4, DOC2B, DOCK8, DOK1, DOK7, DPYSL4, ECM2, ECRG4, EDA, EDNRA, EDNRB, EFEMP1, EFHD1, EFNA1, EHF, EIF1AY, ELAPOR2, ELMO1, ELN, ENC1, ENPP2, ENTPD3, EPHX2, EPYC, ERMN, ESM1, EVL, EXTL1, F13A1, FAAH, FABP3, FAM163A, FAM167A, FAM169A, FAM174B, FAM241B, FBXL22, FBXO2, FGD5, FGF1, FGFBP2, FGFR3, FGL2, FHDC1, FIBCD1, FLG, FLT1, FMOD, FN1, FOS, FOXF1, FOXO1, FRMD4B, FRY, FRZB, FXYD1, FXYD6, FYB1, FZD7, GABBR2, GABRA4, GAL, GALNT13, GALNT14, GALNT15, GALNT16, GALNT17, GALNT18, GALNT8, GALNT9, GAP43, GAS7, GASK1B, GATD3, GBGT1, GDF10, GFRA2, GIPR, GLB1L2, GLB1L3, GLDN, GLIPR2, GLP2R, GOLGA8M, GPAM, GPC4, GPC6, GPR27, GPR88, GPRC5B, GPRC5C, GPX3, GRAMD2B, GREM2, GRIK3, GYG2, HAS2, HEPH, HGF, HHIPL1, HIC1, HIF3A, HMCN1, HOMER2, HOXB13, HOXB2, HOXB3, HOXB4, HOXB5, HOXB6, HOXB7, HOXD10, HPN, HR, HSF5, HTR1F, HTRA3, HYAL1, IGFBP1, IGFBP2, IGFBP3, IGFN1, IGSF1, IGSF23, IGSF3, IGSF9B, IL1A, IL1B, IL1RN, IL24, IL33, IL6, INHBB, INMT, IRAG1, IRF4, IRX1, IRX2, ISLR2, ISM1, ITGA10, ITGA4, ITGA9, ITIH5, ITIH6, ITM2A, JAK2, JAK3, JPH2, KAZALD1, KAZN, KCNA3, KCNB1, KCNC3, KCNH2, KCNJ12, KCNK2, KCNK5, KDM5D, KIAA0040, KIAA0319, KIF26A, KIF26B, KLF8, KLHL34, KNDC1, KRT18, KRT23, KRT4, KRT75, KRTAP1-1, KRTAP1-5, LAG3, LBP, LCN2, LDB2, LDLRAD4, LEF1, LGI4, LHX9, LIF, LIMCH1, LIN7A, LINGO1, LMOD1, LMOD3, LMX1B, LONRF2, LOXL3, LPAR6, LRRC15, LRRN2, LRRN4CL, LSP1, LUM, LVRN, LYNX1, LYPD6B, LYVE1, MAB21L2, MAF, MALL, MAOB, MAP1LC3C, MATN3, MDFI, MEDAG, MEGF6, MEOX2, MFAP5, MGAM, MGP, MIA, MICAL2, MMP1, MMP3, MMRN2, MN1, MPZL2, MPZL3, MRAP2, MRGPRE, MSLN, MST1R, MT1G, MTUS1, MUC1, MYH14, MYL1, MYL3, MYO15B, MYO16, MYO1D, MYO5B, MYOC, NCF2, NDN, NEBL, NEDD9, NEFL, NEFM, NES, NETO1, NGEF, NHSL2, NKX6-1, NLGN4X, NLGN4Y, NLRP2, NOS3, NOTCH3, NR0B1, NRXN2, NT5DC2, NTM, NTN1, NTRK2, NUAK1, NXPH4, OGN, OLFM1, OLFML3, OMD, OR2W3, OXTR, P2RY2, P3H2, PADI2, PALD1, PC, PCDH1, PCDH12, PCDH19, PCDHB16, PCDHB2, PCDHB4, PCDHB5, PCDHB6, PCDHB7, PCOLCE2, PCP4, PCSK1N, PDE1A, PDE1B, PDE1C, PDE4C, PDE5A, PDGFD, PDZD4, PEG3, PENK, PIEZO2, PITPNM3, PITX2, PKNOX2, PLA2G2A, PLA2G5, PLAAT5, PLAC9, PLAT, PLCH2, PLCL1, PLCXD3, PLD5, PLEKHG4B, PLIN1, PLPP1, PLPP2, PLPP4, PLXDC2, PODXL, PON3, POSTN, POU2F2, PPFIBP2, PPP1R14C, PPP2R2C, PRAME, PRELP, PREX2, PRG4, PRICKLE1, PRIMA1, PRKCZ, PRKG2, PSG5, PSTPIP1, PTGER2, PTGES, PTH1R, PTK7, PTPN13, PTPRB, PTPRQ, PTX3, PWP2, RAB11FIP4, RAET1E, RAMP1, RAP1GAP, RASD1, RASEF, RASSF2, RASSF9, RBP4, RCSD1, RDH10, REM1, RENBP, RERG, RGL3, RGMA, RGS11, RGS16, RGS8, RHOU, RIC3, RIPK3, RIPOR3, RNF17, RORC, RPS4Y1, RSPO2, RTL3, RTN4RL1, RUNX3, RYR1, S100A1, S100B, S100P, SACK1H, SAMD3, SAT1, SBSPON, SCARA5, SCIN, SCN2B, SCNN1A, SCRG1, SCUBE1, SCUBE3, SDK2, SEC14L4, SEC14L6, SELENOP, SELP, SEMA3A, SEMA3B, SEMA3D, SEMA3E, SERPINA1, SERPINA3, SERPINA5, SERPINB2, SERPINB7, SERPINB9, SERPIND1, SERPINF1, SEZ6L, SFN, SFRP2, SFTPD, SGCA, SGSM1, SH3TC1, SHE, SHISA3, SHISA9, SIX1, SIX2, SLC22A3, SLC24A3, SLC2A12, SLC2A9, SLC38A11, SLC38A3, SLC40A1, SLC43A2, SLC7A8, SLPI, SMIM10L2A, SMOC2, SMYD3, SNAP25, SNCA, SNCG, SNORC, SOD3, SOX5, SOX6, SOX8, SPAG17, SPATA22, SPINK1, SPINT2, SPON1, SPTSSB, SSTR1, SSTR5, ST6GALNAC2, ST6GALNAC5, STAB1, STEAP4, STMN2, STRA6, STXBP5L, STXBP6, SUGCT, SULT1A1, SUSD2, SYBU, SYNDIG1, SYNPO2, SYT12, SYT8, TAC1, TAFA5, TAGLN, TBX20, TBX4, TCEAL2, TDRD12, TDRD9, TENM1, TENM2, TENM3, TENM4, TENT5B, TF, TGFA, TGFBI, THBD, THBS2, TIE1, TINAGL1, TM4SF19, TMC6, TMCC3, TMEM119, TMEM130, TMEM176A, TMEM176B, TMEM26, TMPRSS2, TMT1A, TNFAIP3, TNFRSF19, TNFSF15, TNK1, TNNC1, TNNT3, TNXB, TPD52L1, TPM1, TPRG1, TRABD2B, TRHDE, TRIM29, TRIM58, TRPA1, TRPV4, TSPAN18, TSTD1, UBE2QL1, UBXN10, USP2, USP9Y, UTY, VAT1L, VCAN, VIT, VSIR, VSNL1, VWA1, VWA5A, WDR86, WFDC1, WNK2, WNT16, WNT2, WNT7B, WSCD2, ZBTB16, ZBTB7C, ZFY, ZG16B, ZNF385B, ZNF385C, ZNF385D, ZNF521
